Paper: PMC10135981
Source: Rummagene, which extracts columns of genes from supplementary tables. Genes are given as human symbols even where the study used another organism, and not in the table's order.

Column: biology-12-00490.nxml--Genes
Caption: qRT-PCR was used to assess the expression of eight genes associated with metabolism. Primers (**Table 2**)  Primers used for quantitative real-time PCRALT2PKHK2FASCPT2FBPaseG6PasemPEPCKβ-actin 1
Genes (6): A4GALT, CPT2, FAS, G6PC1, GPT2, HK2
